Paper: PMC5271383
Gene lists read by software from the paper's tables and supplementary files (Rummagene). Names were converted to human gene symbols, whatever the organism studied; row order is not kept.

Column: fimmu-08-00043.nxml--Disease
Caption: has revealed a link between these autoimmune disorders and the presence of polymorphisms in NLRP**1**  Molecular and clinical features of autoinflammatory diseases associated with mutations in inflammasome sensor proteinsNLRP3MEFVNLRC4NLRP12NLRP1
Genes (4): CAPS, MEFV, NLRC4, NLRP1

Column: fimmu-08-00043.nxml--Gene
Genes (5): MEFV, NLRC4, NLRP1, NLRP12, NLRP3
